Paper: PMC3661497
Source: Rummagene, which extracts columns of genes from supplementary tables. Genes are given as human symbols even where the study used another organism, and not in the table's order.

Column: pone.0065005.s007.docx-0-Unnamed_2
Caption: common peptides with a group of proteins for these identified proteins is shown in **Table S1**  Proteins that are differentially regulated (expressed) between PC3-ML2 vs PC3-N2 cells. These proteins show an averaged ratio-fold change ≥1.5 or≤0.667 in the duplicate experiments between the two cell lines (t test, p<0.05).(DOCX)  Click here for additional data file
Genes (119): ACOX1, ACSL3, ACTG1, ACTN1, AK2, AKAP12, ANXA2, ANXA3, ANXA5, ANXA6, ANXA7, APOBEC3C, ATP5F1B, B3GNT3, BASP1, CACYBP, CAP1, CBX1, CCT7, CDC37, CLIC1, CLTC, CNDP2, COL6A1, COPB1, DHX15, DYNC1H1, EEF1A1, EEF1A2, EHD1, EIF4A1, EIF4G1, EPHA2, EPRS1, ESYT1, FASN, FEN1, FKBP3, FKBP4, FLNA, FLNB, FLNC, FSCN1, GLO1, GMPS, HMGB1, HNRNPF, HSPA1A, HSPA4, HSPA5, HSPH1, INF2, IPO5, ITGB1, KPNB1, KRT19, KRT75, KRT8, LCP1, LGALS1, LMNA, MCM5, MDH1, MSN, MYH9, NAP1L1, NDRG1, NEFL, NME2, NPC1, NSF, NSUN2, OLA1, OSBP, P4HB, PCBP2, PDCD6IP, PDIA3, PDLIM1, PGK1, PHB2, PLEC, PNP, PPP1R14B, PPP6R1, PRDX1, PRDX6, PRKDC, PRPF8, PSAP, PSMD2, PSME1, PSME2, PYGL, RAB8A, RACK1, RAN, RPL27, RPL38, RPL8, RPS3, SMU1, SPTAN1, SUB1, SYNCRIP, TAGLN2, TFRC, TK1, TKT, TPI1, TRAP1, TRIP13, UGDH, VCL, VDAC2, VIM, WARS1, XPO1, ZYX
